Paper: PMC10806268 (part 77 of 167)
Source: Rummagene, which extracts columns of genes from supplementary tables. Genes are given as human symbols even where the study used another organism, and not in the table's order.

Column: mmc5.xlsx-h_all_v2022_1_Hs_symbols-Unnamed_220
Genes (864): A2M, ABAT, ABCC6, ABCG8, ABLIM3, ACER2, ADAM21, ADAP2, ADCY5, ADGRF5, ADIPOQ, ADORA1, ADORA2B, ADRA1A, AGTR2, AIFM2, AKT1, ALKBH5, ALMS1, ALOX12B, AMBP, AMN, ANAPC15, ANGPT1, ANGPT4, ANKRD23, ANXA1, ANXA3, AP2B1, APAF1, APBB1, APC, APOE, AQP1, ARAP3, ARFIP1, ARHGEF11, ARHGEF18, ARID2, ARL13B, ARL2, ARMCX3, ARRB2, ARSB, ASAP1, ASB11, ATL2, ATM, ATOX1, ATP4B, ATP5PF, ATP6V1C2, ATP7B, ATR, AVPR1A, AVPR2, AWAT1, AXIN2, B3GLCT, B4GALT4, BABAM1, BAG4, BAIAP2L1, BBS1, BBS9, BCL2, BCL2L1, BEND3, BLM, BMP6, BMP7, BOD1, BOD1L2, BORCS8-MEF2B, BRCA2, BRI3BP, BRINP3, BRIP1, BRSK1, BRSK2, BSG, BTG2, BTG4, BUB1, C5AR1, CABP4, CACNA1B, CACNA1D, CACNA1H, CACNA2D4, CACNG1, CACNG7, CALCA, CAMK1G, CAMK2G, CARMIL1, CASP6, CAT, CAV1, CBLB, CCAR2, CCDC124, CCDC88A, CCL2, CCL3, CCL8, CCM2, CCN2, CCN3, CCND1, CCP110, CD27, CD3G, CD4, CD6, CD74, CDC16, CDC42, CDCA2, CDK1, CDK5R2, CDKN1A, CEACAM1, CECR2, CEP120, CEP152, CEP85, CFL1, CHMP3, CHPF2, CHRNA9, CHST12, CLASP1, CLDN1, CLU, CNGA3, CNOT1, CNTN4, COL2A1, COPA, COPS3, COXFA4, CPA4, CPEB4, CPO, CPPED1, CREBBP, CREBL2, CRHBP, CRIM1, CRTAM, CRYGS, CSF3, CSNK1A1, CSNK1D, CSNK1E, CSNK1G2, CTBS, CTNNB1, CTNS, CTRB2, CTSD, CX3CL1, CXADR, CXCL9, CXCR1, CXCR4, CYB561A3, CYLD, CYP26B1, CYP7A1, DAAM2, DAB2, DAB2IP, DAO, DBN1, DCC, DCHS2, DCLK2, DCUN1D3, DDHD2, DDIT3, DDX49, DDX5, DEFB107A, DEFB109B, DEFB127, DET1, DGAT1, DGKQ, DHDDS, DHRS3, DHX36, DHX8, DICER1, DIO3, DIRAS2, DMD, DMRTC2, DNAJC18, DNMT1, DOCK4, DPF3, DPYSL2, DRD2, DSTYK, DUSP22, DVL1, DYNC1LI1, DYNC1LI2, DYRK1A, DYRK3, E2F1, E2F2, ECSIT, EDN1, EDN3, EDNRB, EFR3B, EGFR, EIF2B4, EIF3B, ELAVL4, ELF4, ELF5, ELOVL4, ELOVL7, ENGASE, ENOPH1, ENPEP, EOGT, EOMES, EPGN, EPHA4, EPHB2, EPN2, EPS8L1, ERAL1, ERBB2, ERBB3, ERBIN, ERCC2, ERCC3, ERGIC1, ERP44, ETF1, ETFB, EXT1, EXTL1, EZR, F2R, FABP9, FADD, FAM20A, FAM3B, FANCC, FASTKD1, FBXL17, FBXW7, FBXW8, FEN1, FER, FES, FEZF2, FFAR3, FGF1, FGF19, FGF2, FGF8, FGFR2, FGFR3, FHL1, FIZ1, FKBP1B, FLNA, FLRT1, FLRT2, FLT3LG, FN1, FOSL2, FOXJ3, FOXO3, FPR2, FREM2, FTL, FXN, G3BP2, GABRB1, GAD1, GAS6, GATA2, GATAD1, GBP2, GBP3, GCSAM, GDF2, GFRA1, GHSR, GLRA1, GML, GNB3, GOLPH3, GPAM, GPC1, GPER1, GPHA2, GPR119, GPR12, GPR156, GPR161, GPR4, GPR55, GRB2, GRID2, GRIK5, GRIN1, GRM6, GSK3A, GSK3B, GTF3C1, GZF1, H1-10, H1-6, H2AC14, H2AC17, H2AC7, H2BC8, H3C11, H3C3, H4C11, H4C14, HABP2, HADHA, HEBP2, HEXA, HFE, HK3, HKDC1, HLA-B, HMGB1, HMGB3, HMGN1, HNF4A, HNRNPA1, HNRNPA2B1, HORMAD2, HOXA7, HOXC10, HRAS, HSD17B10, HSF1, HSPA1B, HTR1B, HTR2A, HTR2B, HTR2C, HTRA1, HYAL3, IBTK, IDH1, IFI27, IFNGR1, IFT81, IGF1R, IGFBP5, IL12A, IL12RB1, IL13, IL15, IL17A, IL18, IL1A, IL1B, IL20RB, IL23A, IL23R, IL2RA, ILF3, ILRUN, IMMP1L, INCENP, ING2, INHA, INO80C, INO80E, INPP5K, INS-IGF2, INTS2, IRS2, ISG20L2, ITGA2, ITGA3, ITGA6, ITGAM, ITK, ITPR3, JAG1, JAK3, JCAD, JPH2, JUN, KALRN, KAT6A, KCNA10, KCNA2, KCNE4, KCNIP3, KCNJ10, KCNN4, KDM4C, KDR, KHDC3L, KIF21A, KIF2B, KIF5A, KLC3, KLF7, KLHL3, KMT5B, KRIT1, KRT76, KRTAP4-12, LAMA1, LAMA3, LAMB1, LAMB2, LAMP3, LARP4B, LASP1, LCMT1, LCN12, LDB1, LEF1, LEP, LGALS3, LGALS4, LGALS9C, LHX1, LIFR, LIG4, LIMCH1, LIME1, LMTK2, LNPEP, LPCAT4, LRP8, LSM1, LTC4S, LYN, MACC1, MACROD1, MACROD2, MAFG, MAN2B2, MAP2K4, MAP3K13, MAP4, MAPK1, MAPK13, MAPK15, MAPK3, MAPT, MARCHF2, MARCHF7, MASP1, MAVS, MBIP, MBL2, MC1R, MCF2L, MCOLN2, MCU, MDFI, MDM2, MECOM, MED1, MEF2C, MEIOB, MEN1, MEPCE, MEPE, METTL18, MEX3D, MFSD2A, MFSD2B, MLKL, MLYCD, MMS19, MNAT1, MRAS, MRPS35, MSTN, MT-ATP8, MT-CO1, MT-ND3, MT3, MTERF4, MYF5, MYH13, MYO5A, MYO7B, MYO9B, NACC2, NAGPA, NALF2, NANOS2, NCOA1, NCR3, NDUFS1, NECAB1, NEDD4L, NETO2, NF1, NFATC1, NFE2L2, NFKBIA, NHLH2, NIN, NKX2-5, NLGN2, NLRX1, NMB, NOD2, NOL9, NOVA2, NPHP1, NPHS1, NPNT, NPTX1, NR2F2, NR3C1, NR4A1, NR5A2, NRAP, NRAS, NRP1, NSD3, NSMCE1, NT5C, NTF3, NTN1, NTS, NUP62, OAS1, OCRL, OPA1, OPALIN, OPRD1, OR10A4, OR10G8, OR2V2, OR4N4, OR4N5, OR56B1, OR5A2, OR5M3, OR6C4, OR8B12, OR8B2, OTC, P2RX1, P2RX7, P2RY4, PABIR3, PAIP2B, PAK3, PANX1, PARD6A, PARP14, PARP16, PBX2, PCK1, PCLO, PCSK5, PCSK9, PDCL3, PDGFB, PDZK1, PEX14, PEX5, PEX5L, PFDN2, PHOX2B, PI4KA, PIGT, PIGU, PIK3C2G, PIK3CA, PIK3R1, PKD1, PLA2G4A, PLA2G4C, PLCD1, PLCG1, PLCG2, PLEKHB1, PLEKHM2, PLIN5, PLOD1, PLXNB2, PNKD, PNPLA4, POGLUT3, POLR2A, POLR2C, POM121, POR, POU2F3, PPARD, PPARG, PPIA, PPM1L, PPP1CC, PPP1R3C, PPP2CA, PPP2R5C, PPP6C, PRDM1, PRELID1, PREX2, PRKAA1, PRKACB, PRKCE, PRKCG, PRKX, PRSS1, PSEN1, PSMA2, PSMD9, PSRC1, PTBP2, PTCH1, PTGDS, PTP4A2, PTPN14, PTPRB, PTPRZ1, PYDC1, PYGB, PYGO2, QRICH2, RAB12, RAB22A, RAB5C, RAC1, RAD17, RAD21L1, RAD23A, RAG2, RAP1GDS1, RBMY1B, RCSD1, RD3, RDX, REEP6, RERE, REST, RET, RFTN1, RHOBTB3, RIMS3, RNASE10, RNASE3, RNASE6, RNASE7, RNF14, RNF144B, RNF146, ROMO1, RORB, RPA1, RPL11, RPL37, RPS14, RPS21, RPS6, RPS7, RRAGC, RRP9, RS1, RTF1, RTKN, RUNX2, RYR1, RYR3, S100A12, SALL1, SAMD11, SAR1B, SASS6, SAV1, SCFD1, SCN3B, SDC1, SDC2, SEC24D, SEC61A1, SEC61G, SELP, SEMA3B, SEMA3E, SENP6, SERPINB11, SERPINI2, SFN, SGCD, SGK3, SH3KBP1, SH3RF2, SHH, SHISA3, SHISA8, SIPA1, SKIL, SLC10A7, SLC16A3, SLC19A1, SLC20A2, SLC25A48, SLC26A8, SLC2A9, SLC39A12, SLC39A4, SLC3A2, SLC4A7, SLC6A12, SLC6A4, SLC7A11, SLC8B1, SLCO2A1, SLF2, SLIT2, SLX4, SMAD5, SMAD7, SMARCD1, SMARCD3, SMURF1, SNAI1, SNAP25, SNX30, SNX9, SOD3, SOX4, SP3, SPATC1L, SPECC1L, SPIDR, SPRED2, SPTBN1, SQSTM1, SRC, SRI, SRRM1, SSC5D, STAC, STAP1, STARD4, STH, STIM2, STK38L, STMN4, STOX1, STX3, STX7, SULF1, SUN2, SYNJ1, SYT9, SYTL5, TAF4, TANC2, TBC1D10B, TBC1D24, TBC1D3C, TBCD, TBCEL, TBX3, TF, TFB1M, TFF1, TGFA, TGFB1, TGFBR1, TGFBR3, TH, THBS1, THOC1, TIAL1, TICAM1, TIMM9, TM9SF4, TMED7, TMOD1, TMPRSS11B, TMPRSS11E, TMPRSS6, TMSB4X, TNF, TNFAIP3, TNFRSF18, TNFSF18, TNFSF9, TNNT2, TP53, TPTE, TRABD2A, TRAF6, TREM2, TRIM21, TRIM5, TRIM67, TRPM5, TRPM7, TSLIG3C, TSLP, TUT7, TWIST1, TXNRD1, TYROBP, UBE2E1, UBE2I, UBE2J1, UBQLN4, UBXN6, UGT1A1, UGT1A3, UGT8, ULBP1, ULK2, UMOD, UNC13C, URI1, USP47, VASP, VDAC3, VEGFB, VIL1, VILL, VMA12, VPS13D, VPS4B, WDCP, WFS1, WNT11, WNT3A, WNT4, WNT5A, WNT5B, XBP1, YBEY, ZBED1, ZBTB20, ZBTB7B, ZDHHC18, ZEB2, ZFP36L1, ZFPM1, ZIM2, ZNF320, ZNF425, ZNF98, ZP1, ZP3

Column: mmc5.xlsx-h_all_v2022_1_Hs_symbols-Unnamed_221
Genes (869): ABL1, ACACB, ACAP2, ACP5, ACSBG1, ACTB, ACTG1, ACTL6B, ACTN2, ACVR2B, ADAM20, ADAMTS12, ADI1, ADORA2A, ADORA3, ADRA2A, AGAP6, AGTR2, AHI1, AIPL1, AKAP6, AKIRIN1, AKIRIN2, AKR1C3, AKT1, AKT2, ALAS1, ALDH5A1, ALDOB, ALDOC, ALG10B, ALOX5, ALX4, AMHR2, AMOTL1, ANAPC1, ANAPC2, ANAPC7, ANGPT2, ANK2, ANO1, ANP32A, ANPEP, AOAH, AP2B1, APH1A, APLNR, APOA2, APOBEC1, APOBEC3A, APPL1, AQP4, AR, ARHGAP15, ARHGAP39, ARHGEF7, ARL2, ASIC5, ASPA, ASTL, ATF6B, ATG14, ATP1A1, ATXN3, AVP, AWAT2, AXIN1, B4GALT3, BAG3, BAK1, BANK1, BARD1, BBC3, BBS2, BBS4, BCL2, BCL6, BEST1, BFAR, BFSP1, BHMT, BICD1, BMP2, BMP4, BMP7, BMP8B, BOD1L1, BRD7, BTRC, BUB1B, CA1, CA3, CACNA1C, CACNA1G, CACNA2D4, CACNG1, CACTIN, CALCA, CALM3, CALR, CALR3, CANX, CAPN14, CAPZA3, CARD14, CARD16, CASP3, CASP8, CAV3, CBFB, CBL, CBLC, CCDC88A, CCDC88B, CCL1, CCL11, CCL3, CCN1, CCNC, CCND3, CCNL2, CCNY, CD19, CD9, CDC42EP4, CDK20, CDK5RAP2, CDY1, CEMIP2, CENPC, CFAP206, CFLAR, CHFR, CHID1, CHMP6, CHMP7, CHRNA10, CHST8, CHST9, CKS2, CLDN15, CLDN19, CLN6, CLTRN, CNGA4, CNOT1, CNOT4, CNOT6L, COL17A1, COL3A1, COMMD6, COMP, COPA, COPB1, CORO1C, COTL1, COX4I2, CPT1A, CR1, CREBRF, CREM, CRK, CRP, CRY2, CRYM, CSF2, CSH1, CSNK1D, CSNK1G3, CSNK2B, CST11, CT45A6, CTAGE9, CTNNB1, CTSH, CUL3, CUL4B, CX3CL1, CX3CR1, CXCL12, CXCL17, CXCR2, CXCR4, CYBB, CYFIP1, CYLD, CYP1B1, DAB1, DAB2IP, DAD1, DAXX, DAZ3, DCTN1, DCXR, DDT, DDX25, DDX56, DDX6, DEFB114, DENND1A, DENND1B, DHFR, DHX15, DIRAS1, DISP3, DLG4, DMPK, DMRTB1, DNAJB2, DNM1, DNM2, DPEP1, DPY19L4, DPYSL3, DRC9, DRD2, DRD3, DSCAM, DYNAP, E2F3, ECT2, EDN3, EIF1AX, EIF2B3, EIF2S1, EIF3C, EIF3L, EIF4B, EIF4G1, ELK1, ENDOG, EP300, EPHA5, ERBB4, ERCC6, EREG, ETFDH, EVX1, EXOC7, EXTL2, EYA1, F2RL1, F8A2, FABP12, FAM111A, FAM20C, FANCE, FAR2, FASLG, FBXO7, FBXO9, FCGR1A, FES, FEZF2, FFAR2, FGD2, FGF1, FGF2, FGF4, FGFR2, FGFR4, FHIT, FIS1, FNDC3A, FOSL1, FOXG1, FOXJ1, FOXL2, FOXO3, FPR1, FRG1, FSD1, FSTL4, FZD1, FZD5, GABRA1, GABRD, GAD2, GADD45A, GAK, GALNT7, GALR1, GATA3, GBA1, GCH1, GCK, GCLC, GDNF, GET1, GLDN, GLRA2, GLUL, GMIP, GNA12, GNAI1, GOLGA8A, GP5, GPAA1, GPC3, GPLD1, GPR18, GPR4, GPSM1, GREM1, GRIK2, GRIN1, GRIP1, GRM7, GSK3A, GTF3C2, H2AC18, H2AC25, H2AC6, H2AZ1, H2BC26, H2BC3, H2BC9, H3-4, H3C6, H3C8, HADHB, HAGH, HAND2, HCK, HDAC7, HECTD2, HES1, HGF, HINT1, HIPK1, HLA-DMB, HMOX1, HMX2, HNF1B, HNRNPC, HNRNPK, HOXA1, HOXA9, HOXC11, HOXC13, HPCA, HPS4, HRAS, HSD3B7, HSP90AA1, HSPA8, HTR1D, HTR2B, HTR2C, ICA1, ICOSLG, ID3, IDO1, IFIT2, IFNK, IFNW1, IFT140, IGF1R, IGF2R, IGL, IL12B, IL13, IL13RA2, IL16, IL17A, IL18, IL1RN, IL21R, IL2RG, IL4I1, IMPACT, INF2, INO80, INPPL1, INS, INSL3, INTS4, IPO11, ITCH, ITGAV, ITPKA, JADE1, JAKMIP1, JPH1, JUNB, JUP, KCNA3, KCNB1, KCNG2, KCNH5, KCNIP2, KCNK2, KCNK6, KCNQ1, KCTD12, KIF13B, KIF16B, KIF5B, KIF7, KIFBP, KIT, KLC1, KLF13, KLHL22, KLK5, KLK7, KMT5C, KPNA2, KPNA7, KRT24, KRTAP1-5, LAMB2, LAMB3, LAMTOR1, LAMTOR4, LAPTM5, LAS1L, LAX1, LCMT1, LCP1, LGALS9, LHCGR, LHX2, LIF, LIMD1, LIN28A, LIN7C, LIPG, LMOD3, LRFN1, LRP5, LSM14A, LTA, LTBR, M6PR, MAD1L1, MAG, MAP1B, MAP1LC3B2, MAP2K1, MAP2K4, MAP3K6, MAPK14, MAPK15, MAPT, MARK1, MARK2, MAS1, MAST3, MC1R, MDK, MEF2A, MEF2C, MEI1, MEIS1, MESP1, METTL2A, MGMT, MIGA2, MKKS, MLF1, MLLT6, MLNR, MPND, MR1, MRE11, MREG, MRPL23, MRPS2, MT-CO2, MTF1, MTNR1B, MTREX, MUSK, MVD, MYC, MYO10, MYO6, MYOC, MYOM1, MZB1, N4BP1, NANP, NAP1L1, NCAPG2, NDUFA5, NDUFS2, NETO1, NFASC, NFATC4, NFE2L2, NFKBIB, NFKBIZ, NGFR, NIPSNAP2, NKX2-5, NKX3-1, NLE1, NMBR, NOG, NOTO, NOX1, NOX4, NPM1, NPNT, NPPC, NPTX1, NR5A1, NRCAM, NRG2, NSMF, NSUN2, NTRK3, NTSR1, NUDT12, NUMA1, NUP153, NUP188, NUP35, NUP58, NUSAP1, OAS2, OBSL1, OGT, OPA1, OPRM1, OR10G9, OR13C9, OR2Z1, OR4D5, OR56A3, OR5A1, OR5M11, OR6C6, OR7D2, OR7E24, OR8G3, OR8S1, OXT, P2RX3, P2RY6, PACSIN1, PAF1, PAFAH1B1, PANK2, PANX1, PAPLN, PAWR, PBX3, PCDHB5, PCK1, PCK2, PCLAF, PCYT2, PDGFRB, PDXP, PF4, PFDN1, PFDN4, PGAM5, PHF10, PHF20, PHGDH, PHKA1, PICK1, PIGT, PIK3C3, PIK3CG, PIK3R1, PIKFYVE, PIM1, PINK1, PINX1, PIP5K1C, PIP5KL1, PKD2, PLA2G1B, PLA2G4F, PLA2G5, PLA2G6, PLAU, PLCG1, PLCG2, PLK1, PLOD2, PLOD3, PLPPR4, PLSCR5, PMEPA1, POMZP3, PPARD, PPARG, PPP1R3D, PPP1R9B, PRDM6, PRKAA1, PRKACA, PRKCA, PRKCG, PRKD1, PRKG1, PRODH2, PROX1, PRSS2, PSD, PSEN1, PSMA5, PSMD7, PSMF1, PTEN, PTGES3, PTK2, PTN, PTPN6, PTPRH, PTPRO, PYCARD, PYGL, RAB11FIP1, RAB11FIP5, RAB29, RAB30, RAB38, RAB40C, RAC2, RAD21, RAG1, RAN, RANBP17, RANBP2, RAP1B, RARRES2, RB1, RBFA, RBFOX1, RBM8A, RBMY1D, RC3H1, RCOR1, RELA, RELL2, RFTN1, RGP1, RGR, RGS7, RHOD, RHOG, RHOH, RICTOR, RIN2, RIPK1, RIPK2, RIPOR2, RNASE6, RNASEL, RNF25, ROBO1, RORC, RPA2, RPL18A, RPL23, RPS17, RPS6KA3, RPS7, RSPO3, RTN4R, RTN4RL2, RYBP, S100A6, SAA1, SAMD13, SAR1A, SASH1, SCN1A, SCYL1, SDC4, SDE2, SDR16C5, SEC22B, SELE, SELENON, SEMA5A, SEMA7A, SEPTIN10, SERINC1, SERPINF1, SETMAR, SFPQ, SFRP1, SHANK1, SHH, SHOX2, SIGLEC16, SIRT2, SIX1, SKA1, SKI, SLC16A7, SLC17A8, SLC20A1, SLC22A4, SLC24A3, SLC24A5, SLC2A3, SLC34A3, SLC35B2, SLC35D4, SLC38A9, SLC39A12, SLC5A10, SLC67A1, SLC6A13, SLC6A6, SLC7A1, SLCO1A2, SLCO1B3, SLK, SLPI, SMAD3, SMAD7, SMARCD2, SMARCE1, SMC4, SMG9, SMN1, SNAP25, SNRPE, SOCS1, SOCS3, SOCS5, SORT1, SOX11, SOX4, SPAG17, SPC24, SPDEF, SPRTN, SRC, SREBF1, SRGN, SSBP3, SSTR4, STAT1, STAT2, STAT3, STAT5A, STC1, STK3, STRADA, STT3B, STYXL1, SUPT4H1, SV2A, SV2B, SWAP70, SYCE3, SYNE3, SYNE4, SYNGAP1, SYP, SYT11, SYT6, SYT7, SYT8, SZT2, TAAR2, TAF4B, TAFAZZIN, TCF21, TDRD6, TEKT2, TENM3, TENT2, TERF1, TESC, TFF2, TGFBR2, TGM2, TH, THBS1, THRA, THSD4, THY1, TICAM1, TICAM2, TIGIT, TIMM8B, TIMP1, TKTL1, TLR5, TLR9, TLX2, TMBIM1, TMC8, TMEM120A, TMEM131L, TMEM38A, TMEM39A, TMEM53, TMOD1, TMOD4, TNFAIP3, TNFRSF10B, TNFRSF10D, TNFRSF1A, TNFSF11, TNFSF4, TNNT1, TP53, TP63, TPM1, TPT1, TRAT1, TREM2, TRIAP1, TRMT10C, TRPM7, TRPV1, TSG101, TSPYL5, TTC39B, TTC7A, TWSG1, TYMS, UACA, UBA5, UBB, UBE2L3, UBQLN1, UCKL1, UGT1A5, UMPS, UNC5A, USP14, USP15, VAMP2, VASH1, VPS11, VPS33B, VSIR, WASL, WDPCP, WDR62, WFS1, WNK4, WNT16, WNT3A, WNT4, WNT5B, WNT7A, WNT8A, XBP1, XIRP1, XPO1, XPO4, YBX1, YES1, YIPF4, YWHAG, ZC3H12D, ZCCHC3, ZDHHC16, ZMIZ2, ZNF473, ZNF497, ZNF746, ZNF750, ZRANB3, ZW10

Column: mmc5.xlsx-h_all_v2022_1_Hs_symbols-Unnamed_222
Genes (860): ABCC8, ABCD1, ABITRAM, ABT1, ACTB, ACTN3, ACVRL1, ADAM15, ADORA3, ADPGK, ADRA1A, ADRA2A, ADRB2, AGER, AGRN, AGT, AHNAK, AHSG, AIFM2, AK3, AKAP1, AKAP6, AKR1C2, AKT1, AKT2, ALAD, ALAS2, ALKAL2, ALOX5, ALOX5AP, ALS2, AMHR2, ANAPC1, ANGPT1, ANK3, ANO10, ANXA1, ANXA2, ANXA3, AP1G1, APBB2, APLNR, APOA2, APOA4, APOB, APOBEC3F, APOBEC3G, APP, APPL2, ARF6, ARG1, ARHGAP6, ARHGEF17, ARHGEF5, ARK2C, ARL2BP, ARRB1, ARTN, ARV1, ASB2, ASNS, ASRGL1, ATAD1, ATAT1, ATF2, ATF4, ATOH1, ATP13A2, ATP1A2, ATP1A3, ATP1B2, ATP2B1, ATP5F1B, ATP6V0D2, ATP9B, AVPR1A, AXIN1, AXIN2, B3GLCT, B4GALT1, B4GALT2, BAG2, BAIAP3, BAK1, BAMBI, BAP1, BBS12, BCL10, BCO2, BCS1L, BECN1, BID, BMI1, BMP1, BMP2, BMP7, BMPR1A, BMPR1B, BORCS8-MEF2B, BRCA1, BSND, C1GALT1C1, C5AR2, CA14, CACNA1D, CADM4, CALCA, CALCB, CAMSAP2, CASC3, CASR, CCDC141, CCL19, CCL22, CCL3, CCL3L1, CCN1, CCND1, CCNE1, CCR2, CCR9, CCZ1, CD109, CD36, CD70, CD86, CDC20B, CDC37L1, CDC42EP4, CDC42SE1, CDC50A, CDK1, CDK19, CDK5R1, CDK5RAP2, CDON, CDS2, CEACAM1, CELA1, CEP70, CFAP53, CFH, CHD6, CHD7, CHI3L1, CHMP7, CHSY1, CIART, CIDEB, CIRBP, CLEC4E, CLN8, CLTCL1, CNEP1R1, CNOT1, CNTROB, COL4A1, CPNE6, CR1L, CREBL2, CRY1, CRYZ, CSF1, CSGALNACT1, CSH2, CSNK2A1, CSPG4, CT45A1, CTBP2, CTH, CTSB, CTSK, CUL4A, CXCL10, CXCR3, CYBA, CYC1, CYFIP1, CYFIP2, CYP11B1, CYP1B1, CYP21A2, DAB2, DAZ2, DCC, DCHS1, DCST1, DCTN1, DCX, DDIT3, DDR2, DDX1, DDX21, DEFB119, DEFB129, DEFB132, DENND5B, DENND6B, DES, DHX37, DIO2, DLG5, DMBT1, DMRTA1, DNAI2, DNAJC18, DNAJC19, DNM2, DNMT1, DPYS, DRC7, DRD1, DRD3, DRD4, DUOX2, DUSP16, DYNC1H1, DZIP1, E2F2, E2F4, EDNRA, EFNA5, EIF2B2, EIF2B4, EIF2S1, EIF3D, EIF4B, EIF4E1B, EIF5A, ELK1, ELL, ENG, ENPP2, EPAS1, EPB41L5, EPGN, EPHA10, EPHA7, EPHB3, ERC2, ERCC6, ERGIC3, ERMN, EVL, EXOC1L, EXOC4, EXTL3, EYA1, EYA3, F2RL3, F3, F8A3, FAIM, FAM162A, FANCB, FASTKD5, FBP2, FCGR1A, FCHSD2, FCN3, FEZ2, FFAR1, FGA, FGF10, FGF17, FGF2, FGF23, FGF3, FGG, FGL1, FKBP1B, FKBP8, FLCN, FLRT3, FLT1, FOLH1, FOXA2, FOXD4L1, FOXL2, FOXP3, FRS3, FTMT, FUS, FUT7, FXN, FXR2, FYN, FZD5, GABRA2, GABRE, GAL, GALK1, GALNT17, GALR2, GATM, GBP2, GBX2, GCLM, GDI1, GIMAP8, GNA11, GNAI2, GNG4, GPM6A, GPR37, GRIN2A, GRIPAP1, GRK2, GRM4, GRP, GSTM1, GTF2H4, GTSE1, GUCY1A2, H2AB1, H2AC19, H2AZ2, H2BC1, H2BC4, H3-3A, H3C1, H3C11, H4C3, H4C5, HACD3, HAP1, HAVCR2, HCAR2, HCCS, HCRT, HDC, HDX, HHEX, HIF1AN, HLA-DPB1, HM13, HMOX1, HNRNPD, HOXA1, HOXA2, HOXA3, HOXB8, HOXD3, HPN, HRAS, HRG, HSP90AB1, HSPA1A, HSPA2, HSPA8, HSPD1, HSPE1, HTR1E, HTR3B, HTR7, HYAL2, ICOS, IFNB1, IFNLR1, IFT57, IGF1, IGLL1, IGSF11, IL12RB1, IL13, IL15, IL18, IL1RAPL2, IL23A, IL26, IL4, IL6, IL9R, ILK, IMMP2L, INS, INSIG1, INSL5, INSR, INSYN1, INTS7, IRAK2, IRGM, IRS2, ITCH, ITFG2, ITGAM, ITGAX, ITGB1, ITPKC, ITSN1, JADE2, JAK1, JUND, KANSL2, KAT8, KBTBD6, KCNA2, KCNA4, KCNC1, KCNH8, KCNIP1, KCNK16, KCNQ2, KCTD10, KDM1A, KDM5A, KIF18A, KIF26B, KIF2A, KIF5C, KLB, KLF15, KLHL25, KLK7, KLKB1, KRT20, KRT78, KRTAP3-1, LAMA1, LAMA5, LAMC1, LAMTOR1, LAT, LATS1, LAX1, LDLR, LGMN, LIMK1, LIPH, LMAN1, LPL, LRP1, LRP2, LRR1, LRRC8A, LRRK1, LSM14B, LTBR, MACF1, MAFB, MAOB, MAP1A, MAP1B, MAP2K1, MAP2K2, MAP3K11, MAP7D3, MAPK14, MAPKAP1, MAPRE1, MARCHF8, MAS1, MAX, MBD3, MBLAC2, MBOAT1, MCM2, MCTP2, MED1, MED23, MEF2A, MEIS1, MEN1, MET, MEX3C, MFGE8, MICAL3, MINAR1, MIS18BP1, MKNK2, MLC1, MMP2, MMP25, MPC2, MRM1, MRPL58, MSL1, MST1, MT1A, MT3, MTA2, MTCH2, MTDH, MTMR14, MTOR, MVP, MYO7A, MYOG, MYOZ1, N4BP1, NABP1, NANOS1, NCBP2, NCK1, NDUFA6, NDUFS3, NEB, NEUROD1, NFASC, NFKB1, NGRN, NKX2-5, NKX6-3, NLRC4, NLRP13, NME2, NME9, NMRK1, NMUR2, NOL3, NOS3, NOTCH2, NPHP4, NPR2, NPRL3, NR1D1, NR4A3, NRCAM, NRP1, NTRK1, NUCLEOLIN, NUDT1, NUDT12, NUP43, NUP85, OAS3, OAZ3, OLIG3, OPRD1, OR10H5, OR10S1, OR13D1, OR13H1, OR14A2, OR4D6, OR4K3, OR51M1, OR5K2, OR6S1, OR7C2, OXTR, P2RX4, P4HB, PAF1, PALS1, PARP1, PARP14, PAX5, PBK, PCID2, PCK2, PCM1, PCSK4, PELI1, PF4, PF4V1, PFDN2, PFDN5, PGAP2, PGLYRP2, PGM3, PHF8, PHKA2, PIAS1, PICK1, PIERCE2, PIH1D1, PIK3CA, PIK3R2, PINK1, PIP5K1C, PKD2, PLA2G3, PLA2G4F, PLAAT4, PLAUR, PLCB2, PLCG2, PLEC, PLEKHN1, PLET1, PM20D1, POGLUT1, POLB, POLDIP2, POR, PPARD, PPARG, PPFIA3, PPHLN1, PPP1CA, PPP2CA, PRAMEF6, PRKD2, PRKDC, PRTN3, PSEN1, PSMB10, PSMD14, PSPH, PTAFR, PTCH1, PTCH2, PTGS2, PTP4A1, PTPN11, PTPN22, PTPRJ, PYCARD, PYGM, PYHIN1, QARS1, QRFP, RAB7A, RABGEF1, RACGAP1, RAD51C, RAG1, RALA, RAN, RAP2C, RASIP1, RASSF2, RB1, RBBP6, RBM25, RBM4, RBMY1E, RDH11, RELL2, RERG, REST, RGMA, RGS17, RHAG, RHNO1, RHO, RHOA, RHOQ, RIGI, RIOX1, RIPOR2, RIT2, RLN3, RMDN2, RNASEL, RNF31, ROCK1, ROMO1, ROR2, RP1L1, RPA3, RPE65, RPS19, RPS8, RPTOR, RRAGC, RRAS2, S100A10, S1PR1, SAR1B, SASH3, SCARB1, SCIN, SCN1B, SCRIB, SDC4, SDCBP, SDHA, SECISBP2, SELL, SELPLG, SEMA3D, SEMA5A, SEMA6D, SENP2, SF3A3, SFN, SFRP1, SGSM3, SH2D1A, SH3BP1, SH3RF2, SHC2, SHH, SIGLEC1, SIN3A, SIPA1L1, SIRT2, SIX1, SIX4, SKIL, SLC10A1, SLC13A3, SLC13A4, SLC17A5, SLC20A2, SLC22A3, SLC22A5, SLC22A6, SLC24A2, SLC25A16, SLC25A30, SLC2A14, SLC2A2, SLC30A1, SLC32A1, SLC36A2, SLC39A1, SLC39A10, SLC45A3, SLC4A8, SLC6A9, SLC7A1, SLC8A2, SLC9C2, SMAD3, SMARCA5, SMARCD3, SMCP, SMG1, SMPD3, SMUG1, SNAI2, SNRK, SNW1, SNX30, SOAT2, SOX17, SP8, SPAG6, SPAM1, SPDL1, SPINK14, SPOCK2, SRC, SRCIN1, SSTR5, ST8SIA5, STARD13, STAT3, STAT5B, STIM1, STK4, STX1A, STXBP3, SULF2, SULT1A4, SV2A, SVIP, SWSAP1, SYK, SYT7, TAF6, TAF8, TAFA3, TAOK2, TARDBP, TBC1D32, TBC1D9B, TBX20, TCF3, TDRD3, TERF1, TERF2, TERF2IP, TFAP2C, TFF3, TGFB1, TGFBR3, TH, THBS2, THNSL2, THOC1, THRB, TIAM2, TIMP2, TIPRL, TLR7, TLR9, TMEM79, TMOD3, TMSB4X, TNF, TNFAIP3, TNFSF18, TNIK, TNIP2, TNNT2, TOX2, TP53INP2, TP73, TPCN1, TRAF1, TRAF3, TRAK1, TRAPPC2L, TRAT1, TREML2, TRIM72, TRIP11, TRIP12, TRIT1, TRMT10A, TRPC1, TRPC7, TSC1, TSG101, TSPO, TTN, TUBB8B, TUT4, TXNDC17, UBA52, UBAP1, UBE2N, UBE2U, UCHL5, UGP2, UGT1A1, UMOD, UNC13D, UPP1, UQCC2, USP30, UTP11, VAMP8, VAV2, VEGFC, VIRMA, VPS18, VPS37A, VPS39, VPS4B, WAC, WASHC3, WDR41, WDR5, WNT2, WNT7B, WT1, XKR5, XRCC2, XRCC4, YBX1, ZAP70, ZC3H15, ZDHHC19, ZFAND1, ZFPM1, ZFYVE19, ZNF236, ZNF324, ZNF335, ZNF383, ZNF550, ZNF714, ZNRF4, ZW10

Column: mmc5.xlsx-h_all_v2022_1_Hs_symbols-Unnamed_223
Genes (859): A1BG, ABAT, ABCA12, ABCC1, ABCC3, ABCC8, ABCD1, ABHD4, ABI3, ABL1, ABLIM1, ACAD10, ACE, ACE2, ACOT13, ACSS2, ACTN2, ADGRF3, ADGRF5, ADIPOQ, ADRA2B, ADRB1, ADRB2, AEBP1, AFTPH, AGBL5, AIF1, AKAP12, AKIRIN2, AKR1C3, AKT1, ALDH1A1, ALG10B, ALG1L2, ALOX12, ALOX12B, ALOX15, ALYREF, AMBP, AMTN, ANAPC5, ANGPT1, ANGPT2, ANKLE2, ANKRD17, ANP32E, ANXA4, ANXA6, AP1G1, AP3D1, APBA1, APBB1, APLN, APOA1, APOA4, APP, APPL2, AQP1, AQP4, ARAP1, ARHGAP24, ARIH1, ARNT, ARRB1, ARRB2, ARTN, ASB13, ASB17, ASCL1, ASPSCR1, ASTN2, ATF1, ATG13, ATG3, ATM, ATP1A3, ATP6V0A2, ATP6V0A4, ATP6V1B1, ATP6V1C2, ATP7A, ATP8B3, AXIN2, AZU1, B3GALT4, BAG6, BBS7, BCAT1, BCHE, BCL2L11, BCR, BHLHA15, BLK, BLOC1S1, BLOC1S2, BMP4, BMPR2, BRCA1, BRCA2, BUB3, C17orf58, C2CD5, C6orf15, CACNA1D, CACNA1E, CALCR, CAPRIN1, CARD8, CASP7, CBL, CCDC12, CCDC66, CCDC71L, CCL17, CCL21, CCL4, CCL5, CCNF, CCR7, CCSER2, CCT5, CD302, CDC14B, CDC42, CDC42SE2, CDC73, CDCA5, CDK5R2, CDKN1B, CDON, CELF4, CELF6, CENPS, CER1, CFC1, CFLAR, CHEK1, CHIT1, CHMP5, CLDN1, CLDN5, CLEC4G, CLEC5A, CLIP4, CLRN1, CLTA, CNIH3, CNOT2, COASY, COG8, COL1A2, COL24A1, COL4A2, COLEC11, COPS4, CORO1C, COX11, CPAMD8, CPAP, CPEB3, CPT1B, CR2, CRACR2A, CRB1, CRB3, CRBN, CREM, CRIP1, CRNN, CRP, CRY2, CRYM, CSF1R, CSGALNACT2, CSHL1, CSNK1G2, CSNK2A2, CTAGE1, CTBP1, CTNNB1, CTSL, CUL3, CXADR, CXCL10, CYBB, CYP11B2, CYP19A1, CYP1B1, CYP26A1, CYP7B1, CYRIB, DAAM2, DAG1, DBP, DCBLD2, DCP1B, DDB1, DDC, DDIT4, DDR2, DDT, DDX27, DDX3X, DELE1, DENND1A, DGAT2, DGKQ, DIS3L, DKC1, DKK1, DLL1, DMRTA2, DNAH10, DNM2, DNMT3A, DOCK5, DOK7, DRC8, DRD2, DRD5, DRP2, DSTYK, DTL, DTNB, DUSP21, DUSP26, E2F5, ECM1, EDNRA, EDNRB, EGF, EIF2B3, EIF2B5, EIF3E, EIF3F, EIF4E1B, ELAVL4, ELK3, ELMO1, EMP2, ENO1, ENTPD5, EPDR1, EPHA1, EPHA4, EPHA8, EPHB4, EPS8L2, ERCC3, ERCC5, ERCC6L2, ERN1, ESRRA, ETV1, EXOC1, EXOSC3, EXT1, EZH1, F2, F7, FABP1, FAM20C, FAM3D, FAM53C, FANCF, FASTKD5, FBXL4, FBXW7, FEZ1, FFAR4, FGB, FGD2, FGF18, FGF22, FGF23, FGF3, FGF4, FGFR1, FGR, FIGNL1, FKBP4, FKBPL, FLOT2, FLT3, FMR1, FOLR1, FOSL1, FOXC1, FOXC2, FOXJ1, FOXO4, FOXP1, FOXP3, FOXR2, FURIN, FZD1, GABRA3, GABRG1, GALK2, GALNT16, GAPDHS, GAR1, GAS6, GATA1, GATA3, GATA4, GBA1, GBF1, GBP3, GEM, GFRA4, GGNBP2, GHR, GHSR, GLYCTK, GMFB, GNA15, GNAI3, GNPAT, GOLGA7, GOLIM4, GPAA1, GPC4, GPIHBP1, GPLD1, GPM6A, GPR158, GPR21, GPR37, GPR68, GPRC5B, GPS2, GPSM1, GRIA1, GRIK4, GRIK5, GRK1, GRM1, GRM5, GRN, GRPR, GSK3A, GSTM2, GSTO1, GTF2H2C, GTF3C4, GUCA1A, GUCY1A2, H1-7, H2AC8, H2BC6, H3-3A, H3-3B, H3C12, H3C13, H3C8, H4C8, HACD2, HAP1, HBEGF, HDAC3, HDLBP, HERPUD1, HESX1, HFM1, HGF, HIF1A, HJURP, HLA-DQB1, HMOX2, HNRNPU, HOXA2, HOXB1, HOXD4, HPN, HRG, HSF1, HSPA1A, HSPA1B, HSPB1, HTR1F, HTT, HYAL2, ICE1, ID2, IFIH1, IFNG, IFT52, IGF1, IGF1R, IGF2, IGF2BP1, IL11RA, IL15, IL15RA, IL1B, IL1RAPL2, IL23R, IL33, IL34, IL36RN, IL4R, IL6ST, ILKAP, IMPG2, INS, INSIG2, INSL6, INTS1, INTS3, IRAK1, ITGA1, ITGAV, ITGB1, ITGB1BP1, ITGB6, ITPKB, ITPRIP, JAK2, JAM2, JMJD6, JPH1, JPH2, JPH3, KBTBD6, KCNA1, KCNA5, KCNC2, KCNE2, KCNIP2, KCNJ10, KCNMB4, KCNQ3, KCTD13, KCTD8, KHDC3L, KIF3C, KIT, KLHL22, KPNA1, KRTAP3-2, KRTCAP2, LAMB2, LAMTOR1, LCK, LDB1, LGALS3, LGR6, LHX2, LHX6, LIME1, LMO3, LMOD2, LPAR1, LPO, LRP1, LRP5, LRPAP1, LRRC4C, LRRC8C, LY9, MACF1, MACROH2A1, MAGEB6, MANBA, MAP1B, MAP2, MAP2K2, MAP2K3, MAP3K12, MAPK15, MAPK8IP2, MAPK9, MAPRE1, MAPRE3, MAPT, MBLAC1, MBOAT1, MBOAT7, MC2R, MC4R, MCF2, MCM3, MCU, MDK, MECOM, MEF2C, MEIS2, MFF, MGST2, MKKS, MLST8, MME, MMP26, MOB3C, MPC1, MRM2, MRPL12, MRPL13, MRPL33, MSH6, MT-ND3, MT1B, MT3, MTA2, MTHFD1, MTM1, MTMR1, MTUS2, MYOZ2, MYRIP, NAA25, NAB1, NAGLU, NCSTN, NDUFA7, NDUFS8, NEB, NEFL, NF1, NF2, NFKBIZ, NINJ1, NIPBL, NIPSNAP2, NKD1, NLRC3, NLRP8, NMD3, NMNAT2, NMNAT3, NOCT, NODAL, NOL10, NOTCH1, NOTCH2, NPM1, NPRL3, NPS, NR0B2, NR2F2, NRDC, NRP2, NSD1, NSUN2, NTRK1, NTRK2, NUP153, NUP98, OAS1, ODC1, OLAH, ONECUT1, OPN3, OPN4, OR2K2, OR2L13, OR4D11, OR4N4, OR51B4, OR6A2, OR6B2, OR6F1, OR6T1, OR7A5, P2RX5, PABPC5, PAFAH1B1, PAPSS2, PCBD2, PCNA, PDE11A, PDGFA, PDPK1, PFDN4, PGAM4, PGLYRP3, PHF6, PHKB, PHLDA3, PICALM, PID1, PIK3CA, PIK3CB, PIK3R1, PINK1, PIP4K2A, PLA2G1B, PLAA, PLCB1, PLCB3, PLD1, PLEC, PLEKHF1, PLEKHH2, PLET1, PLG, PLK3, PLN, PLOD1, PM20D2, PML, PNPLA2, POLR2J3, POU2AF1, PPARD, PPM1E, PPP1CC, PPP1R35, PPP2CA, PPP2CB, PPP2R1A, PPP3CA, PPP4R3B, PRDM14, PRDM9, PRDX6, PRELID2, PRELP, PREX1, PRKAA1, PRKCD, PRKCE, PRKG1, PRKN, PRMT2, PRSS50, PSMB3, PSMD12, PSMD6, PSMF1, PTPRC, PTPRG, PTPRM, RAB12, RAB26, RAB7B, RAD51B, RAD54L, RAD9A, RAG2, RANBP1, RANBP2, RASIP1, RASL10B, RBBP4, RBM4, RBMY1J, RBPJ, RBSN, RC3H1, RCHY1, REEP1, REG3A, RHOQ, RHOU, RIMS2, RIMS4, RIN3, RIOK2, RNF187, RNF207, RNF34, RNF6, ROPN1L, RPL10, RPS14, RPS24, RPS6KA5, RRAS, RTKN, S100A10, SBDS, SCAI, SCAMP1, SCARB1, SCN2A, SDCBP, SDHB, SEC16A, SELP, SEMA3G, SEMA5A, SERPINE1, SERPINF1, SERPINH1, SESN2, SF3B6, SFPQ, SGCE, SGO1, SHB, SHH, SIRPA, SIRT2, SIRT4, SKP1, SLC11A2, SLC16A10, SLC17A7, SLC20A2, SLC22A2, SLC22A8, SLC25A1, SLC25A12, SLC25A22, SLC26A6, SLC2A14, SLC30A4, SLC37A4, SLC38A3, SLC39A12, SLC4A11, SLC6A11, SLC7A11, SLC7A2, SLC8A1, SLFN14, SLIT3, SMAD3, SMAD7, SMARCA2, SMARCE1, SMG1, SNAI1, SNTA1, SOCS1, SORD, SOS1, SOX13, SPDYA, SPDYC, SPIDR, SPINK1, SPPL2A, SS18L1, ST14, ST6GALNAC3, ST8SIA4, STAT6, STIL, STK11, STOML2, STRA8, STX1A, STX4, STXBP4, SWAP70, SYNE4, SYNPO2, SYPL2, SYT13, TAB2, TACR2, TAF7, TARBP2, TAS1R1, TATDN1, TBC1D5, TBX1, TCF23, TCF7L2, TEKT3, TENT2, TFDP2, TFRC, TGS1, THBS1, THBS3, THY1, TIGAR, TIMP3, TIPIN, TLR1, TMEM175, TMEM38A, TMEM38B, TMOD2, TMOD3, TMSB4X, TMX1, TNF, TNFAIP1, TNFRSF11A, TNFRSF4, TNNT3, TNRC6A, TOP2A, TP53, TPCN1, TPM1, TRAF1, TRAF2, TRAF4, TREM2, TRIAP1, TRIM27, TRIM29, TRIM44, TRIM5, TRMT61B, TSC2, TSPO, TTBK2, TTN, TTPA, TUBA1A, TUBB6, TUBG1, TWIST1, TWSG1, TYMP, UBA52, UBA6, UBB, UBE2J1, UBE2V1, UBE3B, UBL5, UBR4, UBR5, ULK4, UNC13D, USP47, VAMP8, VASP, VAV3, VEGFB, VIPAS39, VPS18, VTI1A, VWA2, WASHC2C, WASL, WDR1, WEE2, WFDC8, WNT10B, WNT3, WNT3A, WWC1, XKR9, YOD1, YTHDF3, YWHAE, YY1, ZBTB16, ZC3H12A, ZC3H12D, ZCCHC7, ZFP36, ZFP69B, ZMIZ1, ZNF207, ZNF296, ZNF681, ZNF703, ZNF746, ZZZ3
